Paper: PMC2491640
Gene lists read by software from the paper's tables and supplementary files (Rummagene). Names were converted to human gene symbols, whatever the organism studied; row order is not kept.

Column: 1471-2164-9-322-S1.xls-lymph_node-GENE_SYMBOL
Caption: this study (prior to cross-comparison) with the 34 genes (please see the Additional file **1**)  Additional file 134 lymph node-selective genes. This file shows the gene IDs, gene names and gene symbols of 34 lymph node-selective genes  Click here for file
Genes (26): HLA-DOB BANK1 FCRL5 FCMR FCER2 CD72 FCRLA FCRL2 NIBAN3 STAB2 CD27 GPR171 MAP4K1 MS4A1 CXCR5 CETP JAK3 SP140 BLK CD48 FCRL1 CR2 CD19 CCR7 CXCL13 IRF8
